Source: Rummagene, which extracts columns of genes from supplementary tables. Genes are given as human symbols even where the study used another organism, and not in the table's order.

Genes (11): HADHB, CALR, APP, HSPD1, MAP2K2, SERPINH1, ATP1A1, APOE, TF, SQSTM1, ATP1A2
Column: ijms-24-08904.nxml--Gene
Caption: DisGeNET database. The list of genes with the highest GDA score is shown in **Table 7**  Diseases associated with FAM20C targets and interactors enriched in the cerebral cortex, white matter, and cerebellumHSPD1SERPINH1TFAPPAPOEATP1A2CALRMAP2K2HADHBATP1A1SQSTM1

Genes (29): HLA-A, SCG2, CALR, FKBP4, APLP2, CHGB, SQSTM1, TIMP1, CLU, HSPD1, PICALM, EEF1G, PLD3, AHSA1, SERPINH1, SPP1, ATP1A2, APP, LGALS1, EPHX1, STIP1, ATP1A1, SPOCK2, TF, MAP2K2, TSC22D1, HADHB, HSP90B1, APOE
Column: ijms-24-08904.nxml--Gene_1; ijms-24-08904.nxml--Gene_2

Paper: PMC10219294
